Paper: PMC6007000
Gene lists read by software from the paper's tables and supplementary files (Rummagene). Names were converted to human gene symbols, whatever the organism studied; row order is not kept.

Column: NIHMS922307-supplement-Supplementary_Tables.docx-0-Subunit
Caption: of putative H3K4me1 associated proteins including many known chromatin regulators and chromatin associated factors (**Supplemental Table S2**)
Genes (46): ACTL6A, BAZ1A, BAZ1B, CCNC, CDK8, L3MBTL3, MED1, MED10, MED11, MED12, MED13, MED14, MED15, MED16, MED17, MED18, MED19, MED20, MED21, MED22, MED23, MED25, MED26, MED28, MED30, MED31, MED4, MED6, MED7, MED8, MED9, PHF5A, PHRF1, SF1, SMARCA1, SMARCA2, SMARCA5, SMARCAL1, SMARCB1, SMARCC1, SMARCC2, SMARCE1, SMC3, SRSF1, SRSF2, SS18

Column: NIHMS922307-supplement-Supplemental_Table_1.xlsx-Average_table-Unnamed_1
Caption: ratios of light peptides to heavy peptides were averaged across replicates (Fig. 1C and **Supplemental Table S1**)
Genes (392): ACD, ACIN1, ADAR, AFAP1, AFF4, AHCTF1, AKAP8, ALYREF, APTX, ARGLU1, BANF1, BAZ1A, BAZ1B, BCLAF1, BCOR, BHLHE40, CAPRIN1, CCDC82, CCDC86, CCT3, CCT4, CD2BP2, CDC5L, CDC73, CDK9, CEBPB, CENPF, CENPV, CHD1, CHLSN, CPSF1, CPSF2, CTDSPL2, CTR9, DDX1, DDX17, DDX18, DDX19A, DDX19B, DDX21, DDX23, DDX24, DDX39A, DDX39B, DDX3X, DDX3Y, DDX4, DDX42, DDX46, DDX47, DDX5, DDX50, DDX51, DDX52, DDX54, DEK, DHX15, DHX9, DIDO1, DKC1, DNM1, DNM2, DNM3, DNTTIP2, DSP, EEF1A1, EEF1A2, EEF1G, EFTUD2, EIF2S3, EIF2S3B, EIF4A1, EIF4A2, EIF4A3, EIF6, ELAVL1, EPRS1, ERH, EWSR1, EXOSC10, EXOSC6, FAM120A, FAU, FBL, FBXL6, FIP1L1, FOXA1, FOXC1, FRG1, FUBP3, FUS, FXR2, G3BP1, G3BP2, GAPDH, GAR1, GCN1, GPATCH4, GTF2I, GTF3C2, HDGFL2, HIRIP3, HLTF, HMGA1, HMGB1, HMGN1, HMGN2, HMGN3, HMGN4, HOXA11, HOXC9, HOXD11, HOXD9, HP1BP3, HSP90AB1, HSPA1A, HSPA1B, HSPA1L, HSPA2, HSPA5, HSPA6, HSPA8, IFI16, IGF2BP3, ILF2, ILF3, INTS1, INTS12, INTS3, INTS6, IWS1, KAT7, KDM2A, KHDRBS1, KHSRP, KMT2A, KMT5A, KPNA2, KPNA3, KPNB1, L3MBTL3, LEF1, LEO1, LIG3, LIG4, LMNA, LOC102724594, LUC7L, MAFF, MAFG, MAFK, MAP4, MATR3, MAX, MDC1, MECP2, MIDEAS, MKI67, MPG, MRE11, MTREX, MYBBP1A, MYC, MYH9, MYL6, MYL6B, NAA40, NAT10, NBN, NCOA5, NFIC, NOL6, NOLC1, NONO, NOP10, NOP2, NOP56, NOP58, NPM1, NTHL1, NUCLEOLIN, NUMA1, NUP98, NUSAP1, PABPC1, PABPC1L, PABPC3, PAF1, PARP1, PARP2, PAXX, PCBP1, PCBP2, PCBP3, PDCD11, PES1, PHF3, PHRF1, PKM, PKP3, PLEC, PNKP, PNN, POLB, POLDIP3, POLR2A, POLR2B, POLR2C, POLR2E, POTEE, POTEF, POTEI, POTEJ, PPAN, PPIG, PPP1CA, PPP1CB, PPP1CC, PPP1R10, PRKDC, PRP4K, PRPF19, PRPF3, PRPF4, PRPF40A, PRPF6, PRPF8, PRRC2A, PRRC2C, PRSS56, PSIP1, PTBP1, PTBP3, PURA, PURB, RACGAP1, RAD50, RAE1, RANBP2, RANGAP1, RARS1, RBM10, RBM14, RBM15, RBM15B, RBM17, RBM25, RBM39, RBM4, RBM4B, RBMX, RBMXL1, RFC1, RFC2, RFC3, RFC4, RFC5, RIF1, RING1, RNPS1, RPA1, RPA2, RPRD2, RPS27A, RRBP1, RRP1, RRP12, RRP1B, RSL1D1, RTF1, RUVBL1, RUVBL2, RYBP, SAFB, SAFB2, SAMD1, SAP18, SART1, SCAF1, SCAF11, SERBP1, SF1, SF3B1, SF3B2, SF3B3, SF3B4, SFPQ, SKIC8, SLTM, SMARCA4, SMARCC1, SMARCC2, SMC1A, SMC3, SMU1, SND1, SNRNP200, SNRNP70, SNRPA, SNRPA1, SNRPB, SNRPD2, SNRPD3, SNRPF, SNRPN, SNU13, SON, SPTAN1, SPTBN1, SPTY2D1, SRP14, SRP19, SRP9, SRRM2, SRRT, SRSF1, SRSF10, SRSF11, SRSF2, SRSF3, SRSF4, SRSF6, SRSF7, SRSF8, SRSF9, SSRP1, STOM, STRBP, SUGP2, SUPT16H, SUPT6H, SYMPK, TAF15, TARDBP, TBL1XR1, TCF7L1, TCF7L2, TCOF1, TERF2, TERF2IP, TFAM, TFAP2A, TFAP2B, TFAP2C, TFAP2D, TFAP2E, THOC1, THOC2, THOC6, THRAP3, TMPO, TOP1, TOP1MT, TOP2A, TOP2B, TOX4, TPX2, TRA2A, TRA2B, TRIP12, U2AF1, U2AF2, U2SURP, UBAP2L, UBTF, USF2, UTP18, UTP20, VIM, WDR33, WDR36, WDR76, WDR82, WRN, WTAP, XPC, XRCC1, XRCC4, XRCC5, XRCC6, XRN2, YBX1, YBX3, YLPM1, YTHDC1, YTHDF2, ZC3H18, ZC3HAV1, ZFR, ZMYND11, ZNF276, ZNF326

Column: NIHMS922307-supplement-Supplemental_Table_1.xlsx-Potential_Candidates-Unnamed_1
Caption: ratios of light peptides to heavy peptides were averaged across replicates (Fig. 1C and **Supplemental Table S1**)
Genes (125): ACIN1, AFF4, AHCTF1, ARGLU1, BAZ1A, BAZ1B, BCLAF1, CD2BP2, CDC73, CHD1, CHLSN, CPSF1, CPSF2, CTR9, DDX1, DDX23, DDX42, DIDO1, EEF1G, EFTUD2, EIF4A3, ERH, EXOSC10, FAM120A, FIP1L1, GPATCH4, GTF3C2, HIRIP3, INTS12, INTS6, IWS1, KAT7, KPNA3, LEO1, LIG3, LUC7L, MDC1, MPG, MRE11, NAA40, NBN, NCOA5, NOLC1, PAF1, PHRF1, PKM, PNKP, PNN, POLB, POLDIP3, POLR2A, POLR2B, POLR2C, POLR2E, PPIG, PPP1R10, PRP4K, PRPF3, PRPF4, PRPF40A, PRPF6, PRPF8, PRSS56, PTBP3, RAD50, RANBP2, RANGAP1, RBM17, RIF1, RNPS1, RPRD2, RTF1, RUVBL1, RUVBL2, SAFB, SAP18, SART1, SCAF11, SF1, SF3B1, SF3B2, SF3B3, SF3B4, SKIC8, SLTM, SMARCA4, SMARCC1, SMARCC2, SMC1A, SMC3, SND1, SNRNP200, SNRPA1, SNRPB, SNRPD2, SNRPD3, SNRPF, SNRPN, SRRM2, SRSF1, SRSF10, SRSF2, SRSF4, SRSF6, SRSF7, SRSF8, SRSF9, SSRP1, SUPT16H, SUPT6H, SYMPK, TFAM, THOC1, THOC2, THOC6, THRAP3, TRA2A, TRA2B, U2AF2, UBTF, USF2, XPC, XRCC1, YTHDC1, YTHDF2
